Paper: PMC10117657 (part 2 of 2)
Source: Rummagene, which extracts columns of genes from supplementary tables. Genes are given as human symbols even where the study used another organism, and not in the table's order.

Column: Table_1.xlsx-Downregulation-gene_id
Caption: Click here for additional data file
Genes (2007): A4GNT, AAAS, AAMDC, ABCA5, ABCA7, ABCD2, ABHD1, ABHD10, ABHD14A, ABHD15, ACACB, ACAD9, ACADS, ACAP1, ACAP3, ACAT1, ACAT2, ACBD4, ACBD7, ACCS, ACD, ACOT1, ACOT11, ACOT4, ACOT7, ACP6, ACRBP, ACSBG2, ACSF2, ACSM3, ACSS1, ACTMAP, ACYP1, ADA, ADAM15, ADAP1, ADCK5, ADD2, ADGRG5, ADI1, ADISSP, ADM5, ADRB1, ADSS1, AFF3, AFMID, AGPAT2, AGT, AGTRAP, AIF1, AIFM3, AIG1, AK2, AK4, AKAP1, AKAP7, AKR1B1, AKR7A2, AKR7A3, AKTIP, ALDH16A1, ALDH1A1, ALDH1B1, ALDH2, ALDH3A1, ALDH5A1, ALDH6A1, ALDOC, ALG10, ALKBH2, ALKBH3, ALKBH7, ALOX5, ALX1, ALX4, ALYREF, AMH, AMIGO3, AMOT, AMT, ANAPC11, ANAPC15, ANKLE1, ANKRD18A, ANKRD18B, ANKRD35, ANKRD36, ANKRD45, ANKRD55, ANKS1B, ANKZF1, ANLN, ANP32A, ANP32B, ANP32E, ANTXRL, ANXA2R, ANXA6, ANXA8, ANXA8L1, AOAH, AOC1, AP1S3, AP3M2, APBA1, APCDD1, APLP1, APOBEC3B, APOLD1, APRT, ARHGAP11A, ARHGAP11B, ARHGAP19, ARHGAP33, ARHGAP4, ARHGEF10, ARHGEF16, ARK2C, ARL2, ARL6IP4, ARL6IP6, ARMC5, ARMH1, ARRDC1, ASB13, ASB18, ASCL2, ASF1B, ASGR2, ASIC1, ASMTL, ASPM, ASRGL1, ASTN2, ATAD2, ATAD3A, ATAD5, ATG16L2, ATG9B, ATOH8, ATP1A2, ATP1A3, ATP23, ATP2A3, ATP2B4, ATP5F1D, ATP5IF1, ATP5MC1, ATP5ME, ATP5MF, ATP6V0E2, ATP8B3, ATPAF1, ATRIP, AURKA, AURKAIP1, AURKB, AZU1, B3GALT4, B3GNT7, B4GALT2, BAD, BANK1, BARD1, BARHL2, BARX1, BCL11A, BCL2, BCL7C, BCS1L, BDH1, BEGAIN, BEX1, BEX3, BICC1, BICDL2, BIK, BIRC5, BLM, BLNK, BLVRA, BOLA1, BORA, BRCA1, BRCA2, BRD3, BRICD5, BRIP1, BRME1, BSPRY, BST1, BTBD2, BUB1, BUB1B, BUD13, C11orf96, C15orf61, C16orf86, C16orf95, C17orf75, C18orf54, C19orf38, C19orf81, C1GALT1C1L, C1QL1, C1QL4, C1QTNF3, C1RL, C1S, C1orf35, C20orf96, C21orf58, C22orf15, C4orf46, C5, C5orf34, C8orf88, C9orf40, CA13, CA2, CA8, CABLES2, CACNA2D3, CAMKV, CAMP, CAMSAP3, CAND2, CAPN3, CAPS, CARD9, CARHSP1, CARMIL2, CAT, CATSPER1, CATSPERQ, CBFA2T3, CBX2, CBX4, CBX5, CBX8, CCDC102A, CCDC116, CCDC121, CCDC137, CCDC14, CCDC15, CCDC150, CCDC167, CCDC177, CCDC27, CCDC34, CCDC51, CCDC61, CCDC69, CCDC78, CCDC85B, CCDC85C, CCDC88B, CCHCR1, CCN1, CCNA1, CCNA2, CCNB1, CCNB2, CCND3, CCNE1, CCNE2, CCNF, CCP110, CCR2, CD19, CD244, CD300LF, CD320, CD38, CD70, CD74, CD99, CDA, CDAN1, CDC14A, CDC20, CDC25A, CDC25B, CDC25C, CDC45, CDC6, CDC7, CDCA2, CDCA3, CDCA4, CDCA5, CDCA7, CDCA7L, CDCA8, CDK1, CDK10, CDK2, CDKN2C, CDKN2D, CDKN3, CDPF1, CDT1, CEACAM4, CEACAM6, CEBPA, CEBPE, CELSR2, CENATAC, CENPA, CENPE, CENPF, CENPH, CENPI, CENPK, CENPM, CENPN, CENPO, CENPQ, CENPT, CENPU, CENPW, CENPX, CEP128, CEP131, CEP15, CEP152, CEP192, CEP43, CEP55, CEP70, CEP72, CEP78, CERCAM, CERS1, CES1, CES3, CETN3, CFAP119, CFAP20, CFAP298, CFAP418, CFAP92, CFD, CGAS, CGNL1, CGREF1, CHAC2, CHAF1A, CHAF1B, CHCHD10, CHCHD7, CHCT1, CHEK1, CHEK2, CHLSN, CHPT1, CHRFAM7A, CHRNB1, CHST14, CHTF18, CIB3, CIMAP1B, CIMIP2A, CIP2A, CIROZ, CISH, CIT, CITED4, CKAP2, CKAP2L, CKS1B, CKS2, CLASRP, CLDN23, CLDN5, CLEC11A, CLEC12A, CLEC12B, CLEC1B, CLEC3B, CLGN, CLMB, CLN6, CLNS1A, CLSPN, CLTCL1, CLUL1, CMYA5, CNFN, CNKSR2, CNN2, CNN3, CNNM3, CNPPD1, CNTLN, CNTN4, CNTNAP3, CNTRL, COCH, COL18A1, COL24A1, COL8A2, COL9A3, COLGALT2, COMMD3, COMMD4, COMTD1, COQ10A, COQ2, COQ3, COQ8A, CORO2A, CORO7, COX4I1, COX6B2, CPAP, CPT1A, CPT1B, CPZ, CRABP1, CREB3L4, CRIP1, CRISPLD1, CSE1L, CSF2RA, CSF3R, CSPG5, CST3, CSTA, CTDSP1, CTF1, CTNNA2, CTPS2, CTSG, CUTA, CWF19L1, CXCR2, CXCR3, CXCR4, CXXC1, CYB5A, CYBA, CYBC1, CYBRD1, CYP26B1, D2HGDH, DACH1, DALRD3, DBF4B, DBNDD2, DBP, DCAF12L1, DCAF12L2, DCK, DCPS, DCST1, DCST2, DCTN3, DCTPP1, DCXR, DDAH1, DDAH2, DDB2, DDIAS, DDT, DDTL, DDX11, DDX39A, DECR2, DEF6, DEFA4, DEFB1, DEGS2, DEK, DEPDC1, DEPDC1B, DEPTOR, DERL3, DGAT1, DGAT2, DGCR6L, DGKG, DGLUCY, DHCR7, DHFR, DHRS13, DHRS4L2, DHRS9, DIAPH3, DIPK1B, DIS3L, DLGAP5, DLX1, DMAC1, DMRT3, DMRTA2, DMTN, DNA2, DNAH11, DNAH6, DNAI3, DNAJC22, DNAJC5B, DNAJC9, DNPH1, DOC2A, DOK2, DONSON, DPF1, DPM3, DQX1, DRC10, DRC8, DRP2, DSCC1, DSG2, DSN1, DTL, DTYMK, DUSP22, DUSP9, DUT, DYNC2I2, DZANK1, DZIP1, DZIP1L, E2F1, E2F2, E2F7, E2F8, EAF2, EBF3, EBP, EBPL, ECH1, ECI1, ECSCR, ECT2, EEF1A2, EEF1AKMT1, EEF2K, EFCAB11, EFEMP2, EGFL7, EGFL8, EGLN1, EHBP1, EHHADH, EIF4EBP1, ELANE, ELOVL2, ELP6, EMB, EMC9, EME1, EMG1, EMILIN1, EMILIN3, ENHO, ENKD1, ENOSF1, ENTPD8, EPAS1, EPCIP, EPHB4, EPHX1, EPHX2, EPOR, EPS8L1, EPX, ERCC2, ERCC6L, ERFE, ERI2, ERLIN1, ERN2, ERP29, ERVMER34-1, ESCO2, ESPL1, ESPN, ESRP1, ETFB, ETV1, ETV4, EVA1C, EXO1, EXOSC2, EXOSC8, EXOSC9, EXPH5, EZH2, F13A1, F8A1, FAAP24, FADS1, FADS2, FAH, FAHD2B, FAM111A, FAM111B, FAM117B, FAM135B, FAM151A, FAM161A, FAM163A, FAM171A2, FAM24B, FAM43A, FAM90A1, FANCA, FANCB, FANCC, FANCD2, FANCD2OS, FANCG, FANCI, FANCM, FAXDC2, FBF1, FBL, FBXO43, FBXO5, FBXW9, FDXR, FEN1, FES, FGD2, FGFR3, FGFR4, FHOD3, FIGNL1, FIMP1, FIRRM, FITM1, FKBP9, FKBPL, FLNA, FLOT2, FLRT1, FNDC10, FOXD1, FOXD4, FOXF2, FOXH1, FOXM1, FOXP1, FOXRED1, FOXRED2, FSTL1, FSTL3, FUT7, FZD2, GADD45B, GALK1, GALNT12, GALT, GAMT, GANC, GAPT, GAREM2, GAS6, GASK1A, GATA2, GATD1, GCAT, GCHFR, GCSH, GDF9, GDPD3, GEMIN2, GFI1, GGCT, GGH, GINS1, GINS2, GINS4, GIPR, GKAP1, GLRX5, GLT1D1, GMDS, GMNN, GMPS, GNAL, GNB3, GNB5, GNG13, GNG4, GOLGA8H, GOLGA8J, GOLGA8M, GOLGA8N, GOLGA8O, GOLGA8Q, GOLGA8R, GOLGA8S, GOLGA8T, GP1BB, GPA33, GPAA1, GPC2, GPD1L, GPR146, GPR150, GPR153, GPR160, GPR63, GPSM2, GPT, GPT2, GPX7, GRAMD1B, GRIN1, GRIP1, GRK2, GSDMD, GSE1, GSTCD, GSTM1, GSTM2, GSTM3, GSTM4, GSTP1, GSTZ1, GTF3C5, GTPBP3, GTSE1, GTSF1, GUCY2F, GUSB, GYG2, H1-0, H1-10, H1-2, H2AC20, H2AJ, H2AX, H2AZ1, H2AZ2, H2BC9, HACL2, HAGHL, HAL, HAPLN3, HASPIN, HAT1, HAUS1, HAUS4, HAUS5, HAUS7, HAUS8, HCFC1R1, HCN3, HDAC10, HDAC6, HDDC3, HEBP2, HELLS, HEMK1, HENMT1, HERC5, HES4, HES6, HESX1, HEXD, HEYL, HFM1, HGH1, HHLA2, HILPDA, HINT2, HIRIP3, HJURP, HK3, HLA-C, HLA-DQB1, HLTF, HMBS, HMGB1, HMGB2, HMGB3, HMGN2, HMGN3, HMGN5, HMMR, HMSD, HMX2, HOMER3, HOXA10, HOXA11, HOXA13, HOXA5, HOXA7, HOXA9, HP, HPD, HPDL, HPF1, HPS4, HRH2, HROB, HSBP1L1, HSD17B8, HSF4, HSH2D, HSPA12B, HSPA2, HSPA4L, HUNK, HYAL3, HYLS1, ID1, ID3, IDH1, IDH2, IFI27L1, IFITM1, IFT122, IFT25, IFT56, IGFBP2, IGFBP4, IGFBP7, IGFBPL1, IGFLR1, IGSF1, IGSF3, IL11RA, IL17D, ILDR2, IMPA2, IMPDH1, IMPDH2, INAFM1, INCENP, ING5, INHA, INO80E, IQCC, IQGAP3, IRAK1BP1, IRAK3, IRF2BP1, IRF2BP2, IRF5, IRF8, IRX3, IRX5, IRX6, ISL2, ISOC2, ITGA2B, ITGB3BP, ITPKA, ITPR3, JADE1, JADE2, JAM3, JAML, JPT1, JPT2, KASH5, KAT2A, KBTBD11, KBTBD7, KCNA3, KCNE3, KCNF1, KCNH2, KCNK2, KCNK5, KCNN2, KCNQ5, KHK, KIAA0930, KIF11, KIF14, KIF15, KIF17, KIF18A, KIF18B, KIF20A, KIF20B, KIF22, KIF23, KIF24, KIF2C, KIF4A, KIF7, KIFC1, KIFC2, KIRREL2, KIT, KIZ, KLC3, KLF2, KLHL13, KLHL17, KLHL22, KLHL32, KLK1, KLRG2, KMT5C, KNL1, KNSTRN, KNTC1, KPNA2, KREMEN2, KRTCAP3, KY, LAMP5, LANCL1, LAS1L, LAX1, LBHD1, LCAT, LCTL, LDHD, LENG9, LGALS12, LGALS4, LGR4, LIG1, LILRA2, LIME1, LIMK2, LIN54, LIN7A, LIN7B, LIN9, LINGO3, LIPE, LKAAEAR1, LMF2, LMNTD2, LMO7, LMTK3, LMX1B, LOC102723750, LOC105373091, LOC112267968, LOC112268186, LOC441239, LPCAT1, LRG1, LRIG3, LRMDA, LRP11, LRP3, LRP4, LRP5, LRR1, LRRC20, LRRC24, LRRC26, LRRC34, LRRC45, LRRC75A, LRRCC1, LRTOMT, LSM2, LSM3, LSM4, LSM5, LSM7, LSMEM2, LSS, LST1, LTB4R, LTB4R2, LTBP4, LTC4S, LTK, LY6G5B, LY86, LYL1, LYPD6, LYZ, MAD2L1, MAMDC4, MANSC1, MAP2K6, MAP3K21, MAP3K6, MAP4K1, MAPK12, MAST1, MATN4, MAZ, MBD3, MBNL3, MBOAT2, MCM10, MCM2, MCM3, MCM4, MCM5, MCM6, MCM7, MCM8, MCMDC2, MCOLN2, MDC1, MDK, MED30, MEFV, MEGF9, MEIOB, MELK, MESP1, MEST, METRN, METTL17, METTL21A, METTL26, METTL3, MFNG, MGMT, MGST1, MICAL1, MIF, MIF4GD, MIIP, MIS18A, MIS18BP1, MKI67, MLC1, MLKL, MMAB, MMD, MMEL1, MMP11, MMP15, MMS22L, MND1, MNDA, MNX1, MORC4, MOSPD3, MOXD1, MPEG1, MPHOSPH9, MPND, MPO, MPP2, MPPE1, MPST, MPZL1, MRE11, MRI1, MRM1, MRM2, MROH6, MRPL11, MRPL12, MRPL16, MRPL23, MRPL48, MRPL51, MRPL55, MRPL57, MRPS12, MRPS26, MRPS33, MRPS34, MS4A3, MS4A4A, MS4A4E, MS4A6A, MSH2, MSH5, MSH6, MSLN, MSRB1, MSRB2, MSRB3, MT1E, MT1F, MT1G, MT1X, MTBP, MTFP1, MTFR2, MTHFD1, MTMR1, MTRFR, MTSS2, MUC1, MUC19, MUTYH, MVB12B, MYADM, MYB, MYBL1, MYBL2, MYCBP, MYCBPAP, MYEF2, MYH14, MYLK2, MYO18A, MYO1G, MYO7B, MYORG, MYRIP, MZT2A, MZT2B, NAA38, NAAA, NAALADL1, NAGA, NAIP, NALF2, NANOS1, NAP1L4, NAPRT, NASP, NAV3, NCALD, NCAM2, NCAPD2, NCAPD3, NCAPG, NCAPG2, NCAPH, NCAPH2, NCF4, NCR3, NCR3LG1, NDC1, NDC80, NDOR1, NDRG2, NDRG4, NDUFA11, NDUFAF8, NDUFB1, NDUFB10, NDUFB7, NDUFS6, NDUFV1, NECAB1, NECAB2, NEDD8, NEGR1, NEIL1, NEIL3, NEK2, NELL2, NEMP2, NENF, NET1, NEURL1B, NEUROG3, NEXMIF, NFE2, NFYB, NHERF1, NHLRC4, NHP2, NHSL2, NIBAN3, NIF3L1, NIPAL3, NIT2, NKD2, NKG7, NKX2-4, NKX3-2, NKX6-2, NKX6-3, NLRX1, NME3, NME4, NMNAT2, NMNAT3, NMRAL1, NOCT, NOD1, NOP53, NOP56, NOS3, NOSTRIN, NOTUM, NOXA1, NPAS4, NPB, NR1D1, NR2C2AP, NRARP, NRBP2, NRG2, NRM, NRTN, NRXN2, NSD2, NSMCE4A, NT5DC1, NT5DC4, NT5M, NTHL1, NUBP2, NUCB2, NUDT1, NUDT16L1, NUDT7, NUDT8, NUF2, NUP107, NUP210, NUP37, NUP43, NUP85, NUSAP1, NXF3, NXPE3, NXT2, OBSL1, OCIAD2, OCLN, ODAD1, ODAD2, ODF2, OGDHL, OIP5, OLIG1, ONECUT2, OPRL1, ORAI1, ORC1, ORC6, OSBPL5, OSGEPL1, OSR2, OTULINL, OTX1, OXCT2, OXER1, P2RX2, P2RX6, P2RY1, P2RY2, P2RY8, P3H4, P4HTM, PAAF1, PACSIN3, PADI2, PAFAH1B3, PAGR1, PAICS, PALD1, PALM, PAN2, PANK1, PAOX, PAQR4, PAQR8, PARD6A, PARL, PARP2, PARP8, PARPBP, PASK, PATZ1, PAWR, PAXX, PBK, PBX4, PCDH8, PCLAF, PCNA, PCOLCE, PCP2, PCSK4, PCYT2, PDE7B, PDGFD, PDK4, PDLIM1, PDZD7, PEBP1, PECR, PENK, PFAS, PGGHG, PGLS, PGM1, PGP, PGR, PHACTR3, PHF19, PHF7, PHGDH, PHKA1, PHKA2, PHKG2, PHLPP1, PHPT1, PHYH, PHYHIP, PIDD1, PIERCE1, PIEZO2, PIF1, PIGU, PIH1D1, PIK3CD, PILRB, PIN1, PIP5KL1, PIPOX, PITX2, PIWIL4, PKLR, PKMYT1, PKN3, PKP2, PLAC8, PLB1, PLCG1, PLCXD1, PLD4, PLEKHA7, PLEKHG3, PLEKHH3, PLK1, PLK2, PLK4, PLPPR3, PLS1, PLSCR4, PLXDC1, PM20D2, PMCH, PMEL, PMF1, PMM1, PMVK, PNMA6A, PNPLA7, POC1A, PODXL, PODXL2, POLA1, POLA2, POLD1, POLD2, POLD3, POLE, POLE2, POLE3, POLQ, POLR1E, POLR2I, POLR3K, POMGNT2, PON2, POP5, POP7, POU4F1, POU4F2, POU5F1, PPA2, PPDPF, PPIC, PPIH, PPM1G, PPP1R27, PPP1R35, PPP1R3G, PPP2R3B, PRADC1, PRAM1, PRC1, PRDM6, PRDX2, PREB, PRG2, PRG4, PRIM1, PRIM2, PRIMPOL, PRKCQ, PRLR, PRMT7, PROCA1, PRODH, PRR11, PRR19, PRRG4, PRRT4, PRSS12, PRSS16, PRSS36, PRSS57, PRTFDC1, PRTN3, PSAT1, PSIP1, PSMB10, PSMB9, PSMG1, PSMG4, PSRC1, PSTPIP2, PTPN18, PTPN22, PTPRF, PTPRN2, PTPRU, PTRHD1, PTTG1, PXMP2, PYCARD, PYCR1, PYCR3, QPRT, RAB11FIP3, RAB26, RAB32, RAB33A, RAB37, RAB3C, RAB3D, RAB40C, RAB44, RAC3, RACGAP1, RAD18, RAD51, RAD51AP1, RAD51C, RAD51D, RAD54B, RAD54L, RALGAPA2, RANBP1, RANGAP1, RASGRP2, RASGRP4, RASIP1, RASL11A, RASSF1, RASSF4, RASSF7, RAVER2, RBBP8, RBFA, RBL1, RBM14, RBP7, RCC1, RCCD1, RCSD1, RDM1, RECQL4, REEP4, REEP6, RELL1, RET, REXO5, RFC2, RFC3, RFC4, RFC5, RFWD3, RFXAP, RGS12, RGS14, RGS18, RHBDL1, RHEX, RHNO1, RHOBTB1, RHOXF2, RHOXF2B, RHPN1, RIBC2, RILPL2, RIMBP3, RIMBP3B, RIMBP3C, RIMKLA, RIMS3, RIPPLY3, RMI2, RNASE2, RNASE3, RNASEH2A, RNASEH2B, RNASEH2C, RNF175, RNF207, RNF26, RNLS, ROBO3, ROGDI, ROMO1, ROS1, RPA1, RPA2, RPA3, RPL18A, RPL21, RPL23A, RPL27A, RPL28, RPL35, RPL36, RPL39, RPL39L, RPLP2, RPP25, RPP25L, RPS12, RPS15A, RPS16, RPS19, RPS20, RPS21, RPS28, RPS29, RPS3, RPS6KA4, RPSA, RPSA2, RPUSD1, RRM1, RRM2, RTKN2, RTP4, RUFY4, RUMY2, RUMY3, RUMY4, RUSC1, RUVBL2, S100A8, S100A9, S100PBP, S1PR5, SAAL1, SAC3D1, SACK1D, SAE1, SALL4, SAMD1, SAMD10, SAMD13, SAP25, SAPCD1, SAPCD2, SARS2, SAXO6, SBSPON, SCAMP5, SCARF2, SCCPDH, SCG5, SCLT1, SCMH1, SCML2, SCN5A, SCNN1D, SCO2, SCUBE1, SDC1, SDHAF1, SECTM1, SEL1L3, SELPLG, SEMA3F, SEMA3G, SEMA4A, SEMA4C, SEMA6B, SEPHS1, SERF1B, SERINC2, SERPINB1, SERPINB10, SERPINB2, SERPINF1, SERPINI2, SESN3, SEZ6L2, SF3A2, SFRP1, SFXN1, SFXN2, SGO1, SGO2, SH2D3C, SH2D4B, SHCBP1, SHH, SHISA3, SHISA7, SHISAL2A, SHMT1, SHOX2, SIGIRR, SIGLEC10, SIGLEC12, SIGLEC6, SIM1, SIMC1, SIRAL2, SIRPB1, SIRPB2, SIVA1, SIX1, SIX2, SIX5, SKA1, SKA2, SKA3, SKI, SKIDA1, SKP2, SLA, SLAIN1, SLC15A2, SLC19A1, SLC22A15, SLC22A16, SLC22A31, SLC22A5, SLC24A4, SLC24A5, SLC25A1, SLC25A10, SLC25A19, SLC25A23, SLC25A35, SLC25A41, SLC27A5, SLC29A1, SLC29A2, SLC2A4RG, SLC2A5, SLC2A8, SLC2A9, SLC33A2, SLC37A4, SLC39A4, SLC39A8, SLC40A1, SLC41A3, SLC43A1, SLC44A1, SLC49A4, SLC4A11, SLC6A11, SLC75A1, SLF1, SLFN13, SLIT1, SLPI, SMC1B, SMC2, SMC4, SMIM10, SMIM22, SMIM33, SMPD3, SMPD4, SMTN, SMYD4, SNRNP25, SNRNP40, SNRPA, SNRPD2, SNRPD3, SNRPE, SNRPF, SNTA1, SNX20, SOCS2, SORBS3, SOWAHD, SOX12, SOX18, SOX3, SP4, SP9, SPAG16, SPAG4, SPAG5, SPAG8, SPATA31C1, SPATA33, SPC24, SPC25, SPDL1, SPEF2, SPIB, SPIN4, SPMIP4, SPN, SPNS3, SPR, SPRN, SPTB, SREBF1, SRGN, SRL, SSH3, SSRP1, ST3GAL3, ST3GAL4, STAC3, STAP2, STAR, STARD9, STIL, STING1, STMN1, STOX1, STPG1, STXBP6, SULT2B1, SUV39H1, SVBP, SVIP, SWSAP1, SYCP2L, SYNC, SYNPO2, SYTL1, SYTL3, TACC3, TAF6L, TAF9, TARP, TASL, TBX1, TBX4, TCAF1, TCEAL3, TCF15, TCF19, TCF23, TCF24, TCFL5, TCHH, TCN1, TCOF1, TDRD7, TEAD3, TECR, TEDC1, TEDC2, TELO2, TENT5B, TERT, TESC, TESMIN, TET1, TEX15, TEX30, TFAP4, TFDP2, TFR2, TGFBR3L, TGM4, THAP7, THBS4, THEM6, THOC3, THOC6, THOC7, THOP1, THRA, THYN1, TICRR, TIFA, TIGD3, TIMELESS, TIMP3, TJP2, TK1, TLCD1, TLCD2, TLCD3B, TLCD4, TLX3, TM7SF2, TMA7, TMC4, TMC8, TMCO4, TMCO6, TMEM106C, TMEM107, TMEM11, TMEM141, TMEM143, TMEM156, TMEM160, TMEM176A, TMEM176B, TMEM177, TMEM191B, TMEM191C, TMEM200B, TMEM201, TMEM205, TMEM223, TMEM229B, TMEM238, TMEM256, TMEM258, TMEM266, TMEM45A, TMEM52, TMEM53, TMEM86B, TMEM9, TMEM97, TMOD1, TMPO, TMSB15A, TNFRSF13C, TNFSF10, TNFSF13B, TNFSF9, TNN, TNS1, TOE1, TOMM7, TONSL, TOP1MT, TOP2A, TOPBP1, TOR3A, TP53I13, TP73, TPD52, TPGS2, TPI1, TPRKB, TPRN, TPX2, TRABD, TRAF2, TRAIP, TRAPPC6A, TREX1, TREX2, TRIM14, TRIM25, TRIM45, TRIM59, TRIM65, TRIM66, TRIP13, TROAP, TRPC5OS, TSC22D3, TSLIG3C, TSPAN32, TSPO, TSPOAP1, TST, TTC7A, TTF2, TTK, TTPA, TUBA1B, TUBA4A, TUBB, TUBB4B, TUBB8, TUBG1, TUFT1, TYMS, TYSND1, UBA7, UBE2C, UBE2S, UBE2T, UBIAD1, UBTF, UCN, UGT3A2, UGT8, UHRF1, UNC5A, UNC5C, UNC80, UNG, UPK3A, UQCC2, UQCC3, UQCR10, UQCRQ, USP1, UTF1, VAMP8, VAT1L, VAV2, VCAN, VCX, VDAC3, VILL, VIT, VLDLR, VMA22, VRK1, VSIG10, VSIR, VWA7, VWDE, WDFY2, WDHD1, WDR38, WDR49, WDR5, WDR54, WDR6, WDR62, WDR76, WDR86, WDR90, WDR91, WEE1, WNT3, WNT6, WNT7B, WRAP53, XKR5, XRCC2, XRCC3, XTBD1, YDJC, YEATS4, YIF1B, YJEFN3, ZBED8, ZC4H2, ZCCHC3, ZDHHC11B, ZDHHC12, ZDHHC19, ZDHHC23, ZFAND2B, ZGRF1, ZMAT1, ZMYND10, ZMYND11, ZMYND19, ZNF101, ZNF107, ZNF114, ZNF138, ZNF22, ZNF230, ZNF239, ZNF273, ZNF276, ZNF296, ZNF311, ZNF331, ZNF33B, ZNF362, ZNF367, ZNF395, ZNF414, ZNF438, ZNF439, ZNF44, ZNF443, ZNF48, ZNF486, ZNF488, ZNF492, ZNF519, ZNF521, ZNF530, ZNF556, ZNF610, ZNF658, ZNF670, ZNF672, ZNF692, ZNF695, ZNF704, ZNF724, ZNF726, ZNF730, ZNF738, ZNF823, ZNF85, ZNF850, ZNF878, ZNF93, ZNF98, ZNHIT2, ZSCAN31, ZSWIM9, ZWILCH, ZWINT, ZYG11A
